Paper: PMC10121712 (part 7 of 38)
Source: Rummagene, which extracts columns of genes from supplementary tables. Genes are given as human symbols even where the study used another organism, and not in the table's order.

Column: 41467_2023_37437_MOESM11_ESM.xlsx-Astrocytes_4_all-Unnamed_0
Caption: compared to all other cell states in the same cell type (Supplementary Datasets 7, **8**)  Supplementary Dataset 8
Genes (2150): A2M AAK1 AAMDC AAMP AASDH ABAT ABCA1 ABCA3 ABCB1 ABCC1 ABCC3 ABCC4 ABCD4 ABCE1 ABHD5 ABHD6 ABHD8 ABI3BP ABL2 ABTB1 ABTB2 ABTB3 ACACB ACADM ACAT1 ACER2 ACIN1 ACOT11 ACSBG1 ACSL3 ACSL4 ACSS1 ACTB ACTG1 ACTN1 ACTN2 ACTR3 ADAM12 ADAM17 ADAM22 ADAM23 ADAM32 ADAM9 ADAMTS12 ADAMTS3 ADARB1 ADARB2 ADCY1 ADCY2 ADCYAP1R1 ADD1 ADGRA3 ADGRB3 ADGRV1 ADRA1A AEBP1 AFG3L2 AGBL1 AGFG2 AGL AGMO AGO1 AGO4 AGTPBP1 AHNAK2 AIFM3 AK3 AKAP11 AKAP12 AKAP13 AKAP9 AKT3 ALAS1 ALDH18A1 ALDH6A1 ALDH7A1 ALG1 ALG14 ALG6 ALKAL2 ALPK1 ALPK3 ALYREF AMD1 AMER2 AMOTL1 AMOTL2 AMY2B ANAPC5 ANGEL1 ANGPT1 ANGPTL4 ANK1 ANK2 ANKDD1B ANKFN1 ANKLE2 ANKRD10 ANKRD28 ANKRD33B ANKRD36 ANKRD36B ANKRD36C ANKRD55 ANO6 ANXA1 ANXA2 ANXA5 AOC2 AOPEP AP1AR AP1M1 AP5M1 APBA3 APC APC2 APCDD1 APH1B APOC1 APOL2 APOL4 APOL6 APOO ARAP3 ARC ARF6 ARHGAP10 ARHGAP12 ARHGAP26 ARHGAP27 ARHGAP31 ARHGAP32 ARHGAP42 ARHGDIA ARHGEF11 ARHGEF26 ARHGEF3 ARHGEF4 ARID2 ARID4A ARID5A ARID5B ARL6IP6 ARL8B ARMCX4 ARNT2 ARRB1 ARRDC3 ARSJ ASAP1 ASAP3 ASB13 ASB3 ASCL1 ASPA ASPH ASPNAT ASXL2 ASXL3 ATAD2B ATAD3A ATE1 ATF3 ATG5 ATL2 ATL3 ATOSA ATP10A ATP10B ATP11A ATP13A3 ATP13A4 ATP13A5 ATP1A2 ATP1B2 ATP2B2 ATP5F1E ATP5MG ATP5MK ATP5PD ATP5PF ATP6V1B2 ATP6V1E2 ATRN ATRX ATXN2 ATXN3 ATXN7L1 AUH AUP1 AUTS2 AVL9 AXL AZIN1 B2M B3GAT2 B3GLCT B3GNT5 B4GALT1 B4GALT5 B4GALT6 BAALC BACE2 BAIAP2 BAIAP2L1 BANK1 BANP BATF3 BAZ2B BBOX1 BBS2 BBS9 BCAN BCAR1 BCAR3 BCAS3 BCAT1 BCKDHB BCL6 BCL9 BEND6 BICRAL BID BIN3 BIRC2 BIRC3 BLID BLTP1 BMAL2 BMP2 BMP2K BMP7 BOP1 BPTF BRAF BRD3 BRD4 BRINP3 BRIX1 BRWD1 BTBD19 BTBD8 BUD23 C11orf96 C12orf75 C1R C1RL C1S C3 C3orf70 C4orf50 C6orf62 C8orf34 C9orf72 CA13 CA2 CA3 CAB39L CACHD1 CACNA1A CACNA1C CACNA2D1 CACNA2D3 CACNG7 CADM2 CADPS CALCOCO2 CALM1 CAMK2A CAMK2D CAMK2G CAMK4 CAMKK1 CANX CAPN15 CAPN5 CAPN7 CAPRIN2 CAPS2 CAPZB CARF CARMIL1 CARS1 CASK CASKIN1 CASP4 CAST CASZ1 CBFB CBLB CC2D2A CCDC122 CCDC146 CCDC158 CCDC160 CCDC171 CCDC186 CCDC3 CCDC66 CCDC71L CCDC86 CCDC88C CCDC92 CCL2 CCM2 CCND2 CCNY CCP110 CCT2 CCT3 CCT6A CD274 CD44 CD63 CD74 CD83 CDC42EP1 CDC42SE1 CDC7 CDC73 CDH10 CDH11 CDH20 CDH26 CDH4 CDIP1 CDKL5 CDKN1A CDKN2B CDS1 CDV3 CEACAM19 CEBPB CEBPD CELF1 CELF2 CEMIP2 CENPA CENPC CEP128 CEP170 CEP192 CEP57 CEP78 CFAP100 CFAP44 CFAP46 CFAP47 CFAP69 CFLAR CHAC1 CHD6 CHD9 CHI3L1 CHI3L2 CHIC1 CHKA CHL1 CHN1 CHPF2 CHRNA5 CHST15 CHST2 CHST9 CHSY1 CHTF8 CIITA CKAP5 CKB CKMT2 CLASP2 CLCF1 CLEC12A CLIC1 CLIC4 CLIP1 CLVS2 CLYBL CMTM3 CNBP CNKSR2 CNNM2 CNPY1 CNST CNTFR CNTN1 CNTRL COA6 COG5 COL21A1 COL27A1 COL28A1 COL4A1 COL4A2 COL4A3 COL5A1 COL5A3 COL9A2 COLEC12 COMMD6 COMMD9 COPA COPS7B COPS9 CORO2B COX7B COX7C CPAMD8 CPD CPE CPEB3 CPNE6 CPNE8 CPQ CPSF4 CRACD CRADD CRB1 CREB3L2 CREBBP CREM CRIM1 CRK CRMP1 CRPPA CRYAB CRYL1 CSGALNACT1 CSMD2 CSPG5 CSRP1 CSTB CSTPP1 CTBP2 CTDSPL CTDSPL2 CTNNA1 CTNNA2 CTNNAL1 CTNNB1 CTSB CTSF CTSO CTTN CTU1 CTXN1 CX3CL1 CYB5D2 CYB5R3 CYBA CYFIP2 CYLD CYP2E1 CYP2J2 CYP46A1 CYP4F3 DAAM1 DAAM2 DAB2IP DAP3 DAPK3 DCAF13 DCAF5 DCHS2 DCLK1 DCP1B DCTN6 DDO DDR2 DDX21 DEDD2 DENND11 DENND1A DENND6A DEPP1 DEPTOR DGKB DGKG DGLUCY DHTKD1 DHX34 DHX36 DHX37 DIAPH3 DICER1 DIO1 DIP2C DIPK1C DIRAS1 DIRAS2 DISP3 DKC1 DLGAP1 DLL1 DMD DMXL2 DNAH6 DNAH7 DNAI7 DNAJA4 DNAJC7 DNER DNPEP DNTTIP2 DOCK11 DOCK5 DOCK7 DOK3 DOK5 DOT1L DPP10 DPP6 DPYD DRC8 DSE DST DTNA DTNB DTWD2 DTX1 DTX3L DUSP1 DUSP3 DYM DYNC1H1 DYNC1LI1 DYNC2H1 DYNC2I1 DYNLL1 DYNLT3 DYRK3 EAF2 ECHDC2 EDEM1 EDEM3 EEA1 EEF1D EFCAB11 EFCAB14 EFCAB3 EFHC2 EFR3B EGR1 EGR3 EHBP1 EHD2 EHMT2 EIF1 EIF1AD EIF1B EIF3G EIF3H EIF4A1 EIF4E EIF4EBP1 EIF4G3 EIF5A ELAPOR2 ELK3 ELL2 ELMOD1 ELOVL6 ELP2 EMC2 EMID1 EMP1 EMP3 ENHO ENO4 ENPP3 ENSA EPAS1 EPB41L1 EPB41L4B EPB41L5 EPC1 EPHA5 EPHB1 EPHB3 EPHB6 EPM2A EPRS1 EPS15 ERBB4 ERCC4 ERCC6 ERI1 ERN1 ESCO1 ETNPPL ETS1 ETV6 EXOC5 EXOSC10 EXOSC7 EYA1 EYA2 FABP5 FADS3 FAF1 FAHD2B FAM107A FAM110C FAM117B FAM124A FAM135A FAM13A FAM13C FAM168A FAM171A1 FAM171B FAM177B FAM181B FAM193B FAM20C FAM217B FAM227A FAM227B FAM228B FANK1 FARP1 FAS FAT3 FAXDC2 FBLN5 FBXL14 FBXL17 FBXO10 FBXO11 FBXO16 FCHSD2 FDFT1 FEM1C FERMT2 FEZ2 FGF1 FGF12 FGF13 FGF2 FGFR1 FGFR3 FHL3 FKBP4 FKBP5 FLNA FLNC FLOT1 FLOT2 FLVCR1 FMN2 FN1 FNDC3A FNDC3B FNDC4 FNDC9 FNIP2 FOSL1 FOSL2 FOXJ3 FOXN3 FOXO1 FOXO3 FOXP1 FOXRED2 FREM1 FRMD4A FRMD5 FRMPD2 FSIP2 FSTL1 FSTL3 FSTL5 FTH1 FTL FUT8 FUT9 FXYD1 FXYD3 G3BP1 G6PD GAB2 GABBR1 GABRB1 GABRG1 GADD45A GALM GALNT10 GALNT2 GALNT8 GALNTL6 GAP43 GARIN1A GARNL3 GATAD2A GBE1 GBF1 GBP1 GBP2 GBP3 GBP4 GCAT GCDH GCH1 GCKR GCLM GCNT1 GDF11 GDI1 GDPD1 GDPD3 GDPD5 GEM GFAP GFPT2 GINS3 GJA1 GLCCI1 GLI3 GLIPR1 GLIPR2 GLIS2 GLIS3 GLRX GMDS GMPPA GMPR GNA14 GNAL GNB1 GNG11 GNG12 GNG5 GNPNAT1 GOLGB1 GOLIM4 GPAM GPC4 GPC6 GPHN GPHRA GPM6A GPM6B GPN1 GPR137B GPR137C GPR158 GPR176 GPR37L1 GPR75-ASB3 GPRC5B GPRC5C GPSM2 GRAMD1B GRAMD1C GRAMD2B GREB1 GRIA2 GRIA4 GRIK2 GRIN2B GRIN2C GRK3 GRM3 GRPEL2 GSTM2 GSTM4 GSTM5 GTF2H5 GTF2I GUCY1B1 GUSB GVQW3 GXYLT2 H3-3B HACD1 HACL1 HAT1 HAUS1 HBEGF HBP1 HDAC7 HDGF HDX HECTD2 HECW2 HEG1 HELQ HELZ HEPACAM HEPH HEPN1 HERC1 HERC3 HERC4 HERC5 HERPUD1 HERPUD2 HFM1 HHAT HIF1A HIF3A HIKESHI HIVEP1 HIVEP2 HIVEP3 HLA-B HLA-C HLA-DPA1 HLA-DRA HLF HM13 HMG20A HMGA1 HMGB1 HMGCLL1 HMGN3 HMGN5 HMOX1 HMSD HNF4G HNRNPC HNRNPF HOMEZ HPRT1 HPSE2 HRK HSD17B4 HSD17B7 HSD3B7 HSDL2 HSPA4 HSPA5 HSPA9 HSPD1 HTR2A HTRA1 HUNK HVCN1 HYCC1 HYKK HYPK IARS1 IBTK ICA1L ICAM1 IDS IER5 IER5L IFI16 IFI27L1 IFI35 IFI6 IFITM3 IFT81 IGDCC3 IGF1R IGF2BP2 IGFBP5 IGFBP7 IGSF11 IKZF2 IL15 IL15RA IL17D IL17RA IL1R1 IL1RAP IL6R INAFM1 INHBA INPP4B INPP5F IPO5 IPO7 IPPK IQCK IQGAP2 IQSEC1 IRAK1 IRAK1BP1 IRAK2 IRF1 IRF2BP2 IRF7 ISG15 ITFG1 ITGA3 ITGA5 ITGAV ITGB1 ITGB1BP1 ITPKC ITPR2 IZUMO4 JAK3 JAKMIP3 JARID2 JMJD6 JUNB KALRN KAT2B KAT6B KCNA2 KCNAB1 KCNAB2 KCNB1 KCNC2 KCND2 KCND3 KCNH1 KCNH3 KCNIP2 KCNIP4 KCNJ10 KCNJ14 KCNJ3 KCNK1 KCNN2 KCNQ3 KCNQ5 KCNT2 KCTD10 KCTD11 KCTD6 KDM2B KDM3A KDM3B KDM6B KDM7A KHDRBS1 KIAA0930 KIAA1217 KIAA1328 KIAA1671 KIAA1958 KIF13B KIF1B KIF1C KIF21B KIF24 KIF27 KIF3A KIFC3 KLF12 KLF15 KLF6 KLHDC1 KLHDC2 KLHL23 KLHL24 KLHL25 KLHL3 KLHL7 KLHL8 KNDC1 KRAS KSR2 KY KYAT1 LANCL1 LAP3 LARP1B LARP4 LARS1 LDB2 LDHD LDLR LETM1 LFNG LGALS3 LGI1 LGI4 LGMN LHFPL6 LHPP LHX2 LIFR LIMS1 LIMS2 LIN52 LIN54 LIN7A LMBRD1 LMBRD2 LMNA LMNTD1 LMO2 LMO3 LMO4 LNX1 LONP1 LONRF1 LOXL2 LPP LRBA LRCH1 LRFN5 LRIF1 LRP11 LRP6 LRRC1 LRRC17 LRRC2 LRRC20 LRRC28 LRRC3B LRRC4C LRRC59 LRRC61 LRRFIP1 LSM7 LTBP1 LUZP1 LYPD6 LYRM1 LYST LYVE1 LZIC MACF1 MACIR MACO1 MADCAM1 MAEL MAF MAFF MAGI2 MAL MAML3 MAN1A1 MAN1C1 MAN2A1 MANBA MAOA MAP1B MAP1LC3B MAP2K3 MAP2K4 MAP2K6 MAP3K11 MAP3K14 MAP3K20 MAP3K3 MAP3K7CL MAP4 MAP4K4 MAP7 MAPK10 MAPK1IP1L MAPK8 MAPKAP1 MAPKAPK2 MARCHF6 MARCHF8 MAST4 MATN2 MATR3 MBD2 MBD5 MBNL3 MBOAT7 MCCC1 MCL1 MCTP2 MCU MCUB ME3 MEA1 MECOM MED12L MED15 MED28 MEF2C MEGF10 MEST METTL24 MFHAS1 MFSD2A MGAT3 MGAT4C MGAT5 MGAT5B MGP MGST1 MIA2 MIB1 MIDEAS MKLN1 MLC1 MLKL MLLT1 MLLT10 MLXIP MLYCD MMP16 MMP28 MMS22L MOCOS MOGAT1 MORC4 MPPED2 MPRIP MPZL1 MRO MRPL18 MRPL3 MRPL44 MRPL52 MRPS21 MRTFA MRTFB MSANTD3-TMEFF1 MSN MT-CO3 MT2A MTARC2 MTCH2 MTHFD1 MTHFD1L MTMR11 MTMR4 MTSS1 MTSS2 MTTP MTURN MTUS2 MVB12B MVP MXI1 MYBPC1 MYC MYD88 MYH10 MYH7B MYH9 MYL12B MYL6 MYL9 MYO10 MYO1E MYOF MYRIP MYT1L NAA50 NAALADL2 NAB1 NABP1 NALCN NAMPT NAP1L4 NAPA NAPB NAPEPLD NASP NAV2 NAV3 NBEA NCAM1 NCAN NCEH1 NCKAP5 NCKAP5L NCOA1 NDE1 NDP NDRG2 NDST3 NDUFAF6 NDUFB4 NDUFC1 NDUFS5 NEBL NEDD4 NEDD9 NEGR1 NEIL2 NEK1 NEK10 NELL1 NES NF1 NFASC NFAT5 NFE2L2 NFIA NFIL3 NFKB1 NFKBIA NFKBIE NFKBIZ NGF NIBAN1 NIBAN2 NIFK NIN NIPAL3 NIPSNAP2 NKAIN2 NKAIN3 NKAIN4 NKIRAS2 NKRF NKTR NLE1 NLGN3 NLGN4X NLRC5 NLRP1 NME7 NME9 NNT NOCT NOD1 NOLC1 NOP10 NOP58 NOS1 NOVA1 NPC1 NPHP1 NPHP4 NPL NPRL3 NPW NR1D2 NR2F1 NR3C1 NR3C2 NRCAM NRG2 NRG3 NRG4 NRIP1 NRP2 NRXN1 NSUN2 NT5DC1 NTN1 NTNG1 NTRK2 NUBPL NUCB1 NUCKS1 NUDC NUDT3 NUDT4 NUFIP2 NUMBL NWD1 ODC1 ODF2L OGFOD1 OMG OOEP OPA1 OPCML OPHN1 OSBPL11 OSBPL2 OSBPL3 OSBPL7 OSGEP OSGEPL1 OSMR OST4 OTUD7A OTULIN OXCT1 OXR1 P2RY1 P2RY6 P3H2 P4HA2 PACRG PACS1 PAG1 PAIP2B PAM PAPLN PAPPA2 PARD3 PARD3B PARP12 PARP9 PARVB PAX6 PBX1 PBX3 PBXIP1 PC PCBD1 PCBP1 PCDH1 PCDH7 PCDH9 PCM1 PCMTD1 PCSK1 PCTP PCYT1B PDCD11 PDCL3 PDE1C PDE3A PDE4B PDE4D PDE4DIP PDE7B PDE9A PDGFRL PDLIM4 PDLIM5 PDPN PDZRN3 PDZRN4 PEA15 PEAK1 PELI1 PELI2 PER3 PFDN5 PFKFB3 PFN1 PGAM5 PGCKA1 PGM2L1 PGP PHACTR2 PHACTR4 PHC2 PHF14 PHF3 PHF7 PHF8 PHIP PHLDA1 PHLDB2 PHLPP1 PHYHD1 PHYHIPL PI16 PI4K2A PI4KB PIAS1 PIEZO1 PIK3C2A PIK3CB PIP4K2A PIP5K1C PIRT PITPNB PKIA PKIG PKNOX2 PLAAT4 PLAUR PLB1 PLCG1 PLCH1 PLEKHA4 PLEKHA6 PLEKHA7 PLEKHB1 PLEKHM2 PLEKHM3 PLIN3 PLIN4 PLIN5 PLK3 PLOD2 PLPP1 PLS3 PLSCR1 PLXNB1 PM20D2 PMEPA1 PML PNISR PNO1 PNPLA7 PNRC1 POC1B POC5 PODXL POLR1A POLR2H POLR2L POMP PON2 POR POU2AF3 POU2F1 POU3F4 POU6F2 PPARA PPARD PPARGC1A PPDPF PPFIBP2 PPIH PPM1B PPM1D PPM1F PPM1K PPOX PPP1CA PPP1R18 PPP1R1B PPP1R9A PPP2CB PPP2R2B PPP6R3 PPRC1 PRAG1 PRCP PRDM2 PRDM5 PRKAA2 PRKACB PRKAG2 PRKD1 PRKD2 PRKN PRKX PRNP PRR13 PRRC2B PSD2 PSMB4 PSMG4 PTCH1 PTCH2 PTMA PTN PTP4A1 PTP4A2 PTPA PTPN13 PTPN4 PTPN9 PTPRE PTPRK PTPRM PTPRZ1 PTTG1IP PTX3 PUM3 PUS1 PXDN PXN PYURF QPRT R3HDM1 RAB11FIP4 RAB21 RAB26 RAB27A RAB28 RAB39A RAB7A RABGAP1 RAI14 RAI2 RALGPS1 RANBP3L RANGAP1 RAPGEF1 RARB RASA2 RASAL2 RASGEF1B RASSF8 RAVER2 RBBP8 RBFOX1 RBFOX3 RBL1 RBL2 RBM4 RBM47 RBMS1 RBPMS RCAN1 RCC1 RCN2 RCOR3 RDH10 REEP5 RELB RELL1 REPS1 RERE RERG REV3L RFFL RFLNA RFTN2 RFX4 RFX7 RGCC RGS12 RGS16 RGS17 RGS3 RGS7 RHBDD1 RHOBTB2 RHOC RHOJ RHOT1 RHPN1 RHPN2 RIC8B RIMKLB RIN1 RIPOR1 RIPOR2 RMND1 RND1 RND3 RNF11 RNF122 RNF13 RNF19A RNF216 RNF217 RNF38 RNF4 ROBO1 ROGDI ROMO1 RORA RORB RPAP2 RPL11 RPL13 RPL14 RPL21 RPL22L1 RPL23 RPL27 RPL27A RPL28 RPL30 RPL31 RPL32 RPL34 RPL35 RPL35A RPL36 RPL36AL RPL37 RPL38 RPL39 RPL41 RPL7 RPLP0 RPLP1 RPLP2 RPS12 RPS15A RPS16 RPS17 RPS19 RPS2 RPS20 RPS23 RPS24 RPS25 RPS26 RPS27A RPS27L RPS29 RPS6 RPS6KA2 RPS6KA5 RPS8 RRAD RRAS RRAS2 RRM2B RRP1 RRP7A RSF1 RSPH3 RSRP1 RTN4 RUBCNL RUFY3 RXRG RYK RYR1 S100A10 S100A11 S100A16 S100A6 SAMD4A SAMD4B SANBR SAP130 SASH1 SAT1 SAT2 SBDS SBNO2 SCAI SCAMP1 SCAPER SCARA3 SCARB2 SCD5 SCG2 SCG3 SCLT1 SCN8A SCP2 SCRN1 SCX SDCCAG8 SDK1 SDSL SEC11C SEC16B SEC61A2 SEC61G SEL1L3 SELENBP1 SELENOP SEMA3A SEMA3B SEMA3C SEMA3D SEMA4B SEMA4D SEMA4G SEMA6D SEPHS2 SEPTIN3 SERPINE1 SERPINE2 SERPING1 SERPINI1 SERPINI2 SESN2 SETBP1 SETDB2 SETX SEZ6L2 SF3A2 SF3B4 SF3B6 SFN SFXN2 SGCZ SGIP1 SGK3 SGMS2 SGO2 SH3BGR SH3BGRL SH3BGRL2 SH3RF2 SHISA6 SHKBP1 SHMT2 SHOC2 SHQ1 SHROOM2 SHROOM3 SIAH1 SIK2 SIPA1L2 SIRPA SIX4 SLBP SLC12A6 SLC14A1 SLC15A2 SLC16A4 SLC16A7 SLC16A9 SLC17A5 SLC18B1 SLC20A2 SLC22A17 SLC24A4 SLC25A13 SLC25A14 SLC25A18 SLC25A28 SLC25A37 SLC25A38 SLC25A43 SLC25A48 SLC30A1 SLC30A10 SLC35F1 SLC35F5 SLC36A4 SLC39A11 SLC39A12 SLC39A14 SLC43A2 SLC44A1 SLC44A3 SLC4A4 SLC4A7 SLC60A1 SLC6A1 SLC6A8 SLC7A2 SLC7A5 SLC7A7 SLC8B1 SLC9B2 SLCO1C1 SLIT2 SLITRK5 SMAP1 SMARCA4 SMARCD2 SMC5 SMG6 SMIM12 SMIM20 SMOX SMU1 SMYD3 SMYD5 SNAP23 SNRPB SNRPE SNRPG SNRPN SNTA1 SNTB2 SNU13 SNX10 SNX19 SNX3 SNX30 SNX7 SOBP SOCS3 SOD2 SORBS2 SORCS2 SORL1 SOS2 SOX2 SOX21 SOX4 SOX5 SOX6 SOX9 SP100 SP4 SPAG16 SPAG9 SPARC SPARCL1 SPAST SPATA22 SPATA6 SPATA7 SPHK1 SPICE1 SPINDOC SPOCD1 SPOCK1 SPON1 SPP1 SPPL2A SPPL3 SPRED2 SPRED3 SPRING1 SPRY2 SPSB1 SPSB3 SPTAN1 SPTBN1 SQOR SQSTM1 SRGAP1 SRGAP3 SRPK2 SRRM1 SRRM4 SSBP3 ST3GAL3 ST6GAL2 ST6GALNAC3 STAM STARD3 STARD4 STAT1 STAT3 STAT5B STK32C STK33 STK38L STK40 STOM STON2 STOX2 STRN4 STXBP5L SUCO SUFU SUGCT SULF1 SULF2 SULT1A1 SUSD6 SV2B SVIL SYBU SYDE1 SYN3 SYNE1 SYNE2 SYNPO2 SYP SYT1 SYT9 SYTL2 SYTL4 TAFA1 TANK TAPBP TAPT1 TBC1D12 TBC1D15 TBC1D5 TBCA TBL1XR1 TBL3 TCAF1 TCAF2 TCEA1 TCEA3 TCEAL9 TCF25 TCF4 TCP11L2 TDP2 TDRD7 TEAD4 TEF TEN1 TENM4 TENT4B TESK1 TESK2 TESPA1 TET1 TET3 TEX2 TF TFDP2 TGFBR2 THADA THBS1 THOC6 THOC7 THRA THRB TIAM1 TIFA TIGD7 TIMM44 TIMM9 TIMP1 TIMP2 TIPARP TIPE1 TJAP1 TJP1 TK2 TLCD4-RWDD3 TLR2 TM7SF3 TMA7 TMED5 TMEM132B TMEM135 TMEM144 TMEM150C TMEM158 TMEM165 TMEM181 TMEM192 TMEM217 TMEM229B TMEM232 TMEM245 TMEM248 TMEM62 TMEM94 TMOD1 TMOD2 TMOD3 TMPRSS5 TMSB10 TMSB4X TMTC1 TMX4 TNC TNFAIP1 TNFAIP2 TNFAIP3 TNFAIP6 TNFAIP8 TNFRSF10B TNFRSF12A TNFRSF1A TNFSF14 TNIK TNK2 TNPO3 TNRC6A TNRC6B TNS3 TOGARAM1 TOP6BL TPCN1 TPD52L2 TPM4 TPPP TPST1 TPST2 TPT1 TPTEP2-CSNK1E TRA2B TRAF1 TRAF2 TRAF3 TRAF3IP2 TRAK1 TRAK2 TRAPPC6B TRAPPC9 TRDN TRIB1 TRIB3 TRIL TRIM2 TRIM25 TRIM37 TRIM56 TRIM69 TRIO TRMT1 TRMT1L TRPC1 TRPM3 TRPM4 TRPS1 TRPV3 TSC22D2 TSC22D4 TSHZ2 TSNARE1 TSPAN11 TSPAN5 TTC12 TTC13 TTC21A TTC28 TTC3 TTC39B TTC39C TTPAL TTYH1 TUBB4A TUBE1 TUBGCP3 TUBGCP5 TUFT1 TUT4 TUT7 TXLNA TXN TXNDC11 TXNDC12 TXNDC16 TXNRD1 TXNRD3 TYW3 UAP1 UBA52 UBAP1 UBASH3B UBE2D1 UBE2D3 UBE2E2 UBE2G2 UBE2J2 UBE2Z UBE3C UBQLN1 UBQLN2 UBR3 UGCG UGDH UGGT2 UPF3B UPP1 UQCRB UQCRQ URB1 USH1C USP33 USP34 USP38 USP46 USP54 USPL1 UST UTRN UVRAG VAMP5 VAT1L VCAN VCL VDAC1 VIM VMP1 VPS29 VPS37C VSIG10 VSIR VSNL1 VWA3A VWA8 WARS1 WASF3 WDFY2 WDFY3 WDR1 WDR20 WDR4 WDR49 WDR74 WDSUB1 WFS1 WIZ WLS WNK2 WNT5B WSCD2 WTAP WTIP WWC1 WWC2 WWOX WWTR1 XBP1 XPO6 XYLT1 YAP1 YARS1 YKT6 YLPM1 YPEL1 YPEL3 YRDC YWHAG YWHAQ YY1AP1 ZBED5 ZBTB11 ZBTB16 ZBTB18 ZBTB20 ZBTB21 ZBTB7C ZC2HC1A ZC3H3 ZC3H7B ZC3HAV1 ZCCHC7 ZDHHC17 ZDHHC18 ZDHHC7 ZDHHC9 ZFAND3 ZFHX4 ZFP14 ZFP30 ZFP36 ZFP36L1 ZFP36L2 ZFP92 ZFYVE28 ZHX3 ZMYM2 ZMYND19 ZMYND8 ZNF136 ZNF182 ZNF214 ZNF217 ZNF227 ZNF235 ZNF248 ZNF25 ZNF253 ZNF254 ZNF263 ZNF267 ZNF292 ZNF318 ZNF33A ZNF346 ZNF385B ZNF423 ZNF436 ZNF438 ZNF473 ZNF487 ZNF519 ZNF521 ZNF532 ZNF593 ZNF606 ZNF630 ZNF658 ZNF667 ZNF69 ZNF699 ZNF704 ZNF737 ZNF800 ZNF804A ZNF81 ZNF813 ZNF821 ZNF83 ZNF846 ZNF891 ZNF91 ZNF98 ZNRF1 ZPR1 ZSWIM1 ZSWIM4 ZSWIM5 ZSWIM6 ZYX

Column: 41467_2023_37437_MOESM11_ESM.xlsx-Microglia_0_1-Unnamed_0
Caption: compared to all other cell states in the same cell type (Supplementary Datasets 7, **8**)  Supplementary Dataset 8
Genes (2018): A2M AAK1 AAMP ABCA1 ABCA7 ABCB4 ABCC3 ABCC4 ABCC5 ABCC6 ABCG1 ABHD13 ABHD2 ABHD4 ABHD5 ABLIM3 ABR ACACB ACAD8 ACER3 ACOT11 ACOT9 ACP3 ACSL1 ACTB ACTN1 ACTR2 ACVR2A ACVR2B ACY3 ADAM10 ADAM17 ADAM28 ADAM8 ADAMTS19 ADAMTS2 ADAMTS6 ADAMTSL2 ADAP2 ADARB1 ADCY3 ADCY7 ADGRA3 ADGRB3 ADGRD1 ADGRE5 ADGRG1 ADGRG5 ADGRG6 ADISSP ADRB2 AFF3 AFF4 AFMID AGAP1 AGAP3 AGFG1 AGO2 AGPAT3 AHNAK AIDA AIG1 AKAP13 AKR1B1 AKT3 ALCAM ALDH1A1 ALDH1A2 ALDH1L2 ALDH2 ALDH3A2 ALDH3B1 ALG8 ALOX15B ALOX5 ALOX5AP ALPK1 ALPK3 AMDHD1 AMDHD2 AMOT AMOTL1 AMZ2 ANKH ANKMY2 ANKRD10 ANKRD12 ANKRD22 ANKRD28 ANKRD37 ANKRD44 ANKRD6 ANKRD9 ANKS1A ANP32E ANTXR2 ANXA1 ANXA2 ANXA5 ANXA7 AOAH AP1AR AP1S2 AP1S3 AP2A2 AP2B1 AP3S1 APBB1IP APBB2 APCDD1 APLF APMAP APOE APOOL APP APPBP2 APPL2 AQP9 ARAP1 ARF6 ARFGAP3 ARFGEF2 ARFIP1 ARHGAP10 ARHGAP12 ARHGAP18 ARHGAP20 ARHGAP21 ARHGAP22 ARHGAP24 ARHGAP25 ARHGAP26 ARHGAP27 ARHGAP30 ARHGAP6 ARHGDIB ARHGEF4 ARHGEF40 ARHGEF6 ARID1A ARID5B ARL4C ARL6IP5 ARL8A ARL8B ARMC2 ARMCX1 ARMH1 ARPC1B ARPC3 ARRDC2 ARRDC4 ARSK ASAH1 ASAP1 ASCC3 ASTN2 ATCAY ATF3 ATG12 ATG16L2 ATG2A ATG2B ATG7 ATM ATOH8 ATOSA ATP10A ATP11C ATP1B3 ATP2A3 ATP2C1 ATP5F1C ATP6AP1 ATP6AP2 ATP6V0A1 ATP6V1B2 ATP6V1C1 ATP8B1 ATP8B4 ATP9B ATXN1 AUH AVPI1 AZI2 B3GALNT1 B3GNT5 B4GALT1 B4GALT5 B4GALT6 BACH1 BACH2 BAIAP2L1 BAIAP2L2 BASP1 BATF3 BBLN BBS2 BBS9 BCAR3 BCAS2 BCAT1 BCKDK BCL2 BCL2L2-PABPN1 BCL9 BHLHE40 BHLHE41 BICD1 BIN1 BIN2 BIRC3 BLNK BLOC1S2 BLVRA BLVRB BMF BMPR2 BNC2 BNIP3L BRD8 BTBD3 BTG1 BUB3 C12orf42 C12orf75 C19orf38 C1GALT1C1 C1QA C1QB C1QC C1RL C3 C3orf70 C5 C5AR1 C5orf15 C9orf72 CA8 CACNA1D CACNB2 CACNB4 CADM1 CADM2 CALCOCO1 CALCR CAMK2D CAMKK1 CAPN7 CAPZB CASS4 CAST CBFA2T2 CBFA2T3 CBLB CCDC102B CCDC170 CCDC40 CCDC50 CCDC60 CCDC73 CCDC91 CCDC93 CCND1 CCNG2 CCNL1 CCSAP CD14 CD163 CD163L1 CD180 CD247 CD4 CD44 CD53 CD55 CD6 CD68 CD74 CD83 CD84 CD9 CDC42BPA CDCP1 CDH13 CDK14 CDK17 CDKN1B CDKN2A CDKN2B CDS2 CDYL CDYL2 CEACAM21 CEBPD CECR2 CELF2 CELSR1 CEMIP2 CENPA CENPV CERK CERT1 CFAP74 CFLAR CGNL1 CHCHD7 CHD7 CHD9 CHIC2 CHID1 CHMP2B CHN1 CHRNA6 CHST11 CHST15 CHST9 CHSY3 CLASP2 CLCN7 CLEC12A CLEC2B CLEC4E CLEC5A CLEC9A CLIC2 CLIP2 CLIP4 CLN3 CLSTN1 CMIP CNEP1R1 CNTLN CNTNAP2 COL18A1 COL8A2 COLEC12 COPA CORIN CORO2A COTL1 CPED1 CPM CPNE2 CPNE8 CPQ CPT1A CPVL CR1 CRB2 CREBRF CREG1 CREM CRIM1 CRLF3 CRTC3 CRYBG1 CRYM CSF1R CSF3R CSGALNACT2 CSMD1 CST3 CTC1 CTNNA3 CTNNB1 CTSB CTSL CUEDC1 CUL1 CUX1 CX3CR1 CXCL12 CXCL16 CXCR4 CYB5R3 CYBA CYBRD1 CYFIP1 CYP19A1 CYP20A1 CYP26C1 CYP27A1 CYP27C1 CYREN CYRIA CYRIB CYSLTR1 CYSTM1 CYTH1 CYTH4 CYTIP CYTL1 DAAM2 DAPK1 DCAF5 DCAF6 DCC DCUN1D1 DDB2 DDHD1 DDX31 DDX3Y DDX60L DEDD2 DEF6 DENND11 DENND1A DENND2D DENND3 DENND4A DENND4C DENND5A DENND5B DEPTOR DERL3 DGAT1 DGKD DGKH DGKZ DHFR DHODH DHTKD1 DHX34 DIAPH2 DIP2B DIP2C DIPK1A DISC1 DLEU7 DLG2 DLG5 DMD DMXL1 DMXL2 DNAAF9 DNAH11 DNAJB1 DNAJB6 DNAJB9 DNAJC1 DNER DNM3 DNMBP DOC2A DOCK1 DOCK10 DOCK5 DOCK7 DOCK8 DOP1B DPEP2 DPP4 DPY19L1 DPY19L3 DPYD DPYSL2 DR1 DRAM1 DRC8 DSCAM DTNB DTWD1 DTX3L DUSP1 DUSP10 DUSP16 DUSP4 DYNC2I1 EAPP ECPAS EDA EDA2R EDEM1 EEF1A1 EEF1B2 EEPD1 EFR3A EGFR EIF2AK2 EIF2AK3 EIF4A3 EIF4G3 EIPR1 ELF1 ELF2 ELL2 ELOVL6 ELP4 EMB EMID1 EMILIN2 EML1 EML4 EMP2 ENAH ENC1 ENTPD1 EPAS1 EPB41L2 EPB41L3 EPHA4 EPHB1 EPHB3 EPOR EPS15 EPS8 EPSTI1 ERBIN ERC2 ERCC3 ERGIC1 ERI1 ERN1 ERO1A ESR1 ESYT2 ETF1 ETS2 ETV5 EVA1C EVL EXOC2 EXOC6 EXT1 EYA2 F11R F13A1 FABP5 FADS1 FAH FAM107B FAM110B FAM135B FAM168A FAM177B FAM20A FAM20C FAM53C FAM76B FAM91A1 FARP1 FARSB FBP1 FBXL14 FBXO28 FBXO33 FBXO34 FBXO38 FCAR FCGBP FCGR1A FCGR2A FCGR2B FCGR3A FCHO2 FCHSD1 FEM1B FEM1C FGD2 FGD3 FGD4 FGD5 FGD6 FGF13 FGGY FGR FIRRM FKBP2 FKBP5 FKBP9 FLI1 FLNA FLOT2 FLT1 FMN1 FMNL2 FNBP1 FNBP1L FNDC3A FNDC3B FNIP2 FOS FOSL2 FOXJ2 FOXN3 FOXO3 FOXP1 FOXP2 FPR1 FPR3 FRMD4A FRMD4B FRRS1 FSCN1 FTH1 FYB1 G0S2 G6PD GAB1 GABARAPL1 GABRA1 GABRB2 GADD45B GADD45G GAK GALC GALK2 GALM GALNT2 GALNTL6 GAREM1 GARNL3 GAS2L3 GAS6 GAS7 GATM GBA1 GBE1 GCLC GCNT1 GCNT2 GFOD1 GGA1 GGA2 GGNBP2 GIMAP4 GK GLA GLCE GLDN GLIS3 GLMP GLUL GLYATL1 GMPR GNA12 GNA13 GNAI3 GNAS GNB4 GNG12 GNLY GNS GOLGA5 GOLIM4 GPATCH11 GPATCH2L GPD2 GPM6A GPNMB GPR137B GPR153 GPR155 GPR157 GPR183 GPR34 GPRIN3 GPX3 GRAMD1A GRAMD1B GRAMD2B GRAMD4 GRIK1 GSAP GSDME GSN GTF2I GTF2IRD1 GTPBP1 GUCY1A1 GUCY1B1 GYPC H3-3A HACE1 HAGHL HAMP HAUS8 HBEGF HBP1 HCLS1 HDAC9 HDGFL3 HEATR3 HEATR5B HELZ HELZ2 HERPUD1 HEXB HGF HIBCH HIF1A HIP1 HIVEP1 HIVEP3 HLA-DPA1 HM13 HMGB2 HNMT HNRNPLL HOOK3 HPCAL1 HPGDS HPSE HRH1 HRH2 HS2ST1 HS3ST2 HS3ST3B1 HS3ST4 HSD17B13 HSD17B14 HSD17B4 HSDL2 HSP90AA1 HSPA8 HTR7 HTRA1 ICA1L ID3 IER5L IFI27 IFI35 IFI44 IFI44L IFI6 IFIT2 IFIT3 IFNGR1 IFNLR1 IFRD1 IFT122 IFTAP IGF1 IGF1R IGF2R IGIP IGSF10 IGSF21 IKZF1 IKZF2 IKZF5 IL10RA IL12RB1 IL12RB2 IL15 IL17RA IL18R1 IL1R2 IL1RAP IL1RAPL1 IL2RA IL4I1 IL4R IL6ST IL7 ILRUN IMMP2L INAFM2 INF2 INPP4B INPP5A INPP5D INSIG1 IPCEF1 IQCJ-SCHIP1 IQGAP1 IQGAP2 IQSEC1 IRAG2 IRF2BP2 IRF2BPL IRF8 IRS2 ISG15 ITGA3 ITGA4 ITGA7 ITGA9 ITGAM ITGAX ITM2B ITPR2 ITPR3 ITSN1 IVD IVNS1ABP JADE1 JAG2 JAK2 JAK3 JAML JARID2 JAZF1 JDP2 JHY JMY JOSD1 JUN JUNB JUND KANK1 KATNAL2 KBTBD12 KCNAB1 KCNAB2 KCNE1 KCNIP1 KCNJ5 KCNK13 KCNMA1 KCNMB1 KCNQ1 KCNQ3 KDM1B KDM3A KDM5B KDM6B KHDRBS3 KIAA0513 KIAA1549 KIAA1958 KICS2 KIF13A KIF13B KIF16B KIF20B KIF3C KIF5A KIFBP KIRREL3 KIZ KLF10 KLF11 KLF12 KLF2 KLF6 KLF7 KLHDC8B KLHL12 KLHL18 KLHL2 KLHL24 KLHL5 KLHL6 KLRD1 KMO KMT2E KMT5B KRABD4 KYNU LACTB2 LAMP2 LAP3 LAPTM4B LARGE1 LAT2 LATS2 LCORL LDAH LDLR LDLRAD3 LEPR LGALS3 LGI2 LGMN LHFPL2 LILRA4 LILRB2 LILRB3 LIMD1 LIMS1 LIPA LIPC LIPG LITAF LMO1 LMO2 LMO7 LONRF3 LPAR2 LPAR5 LPCAT1 LPCAT2 LPIN3 LPL LRFN4 LRMDA LRP1 LRP8 LRRC37B LRRC39 LRRC4 LRRK1 LRRK2 LST1 LTA4H LTBP2 LUC7L3 LURAP1 LY6E LY86 LYL1 LYPLA1 LYPLAL1 LYST LYVE1 LYZ LZTS2 MACC1 MACROH2A1 MAEA MAFB MAFF MAGT1 MALT1 MAMDC2 MAMDC4 MAML3 MAMLD1 MAN1A1 MAN2A1 MAN2A2 MANBA MAP1B MAP1LC3B MAP3K2 MAP3K5 MAP3K8 MAP3K9 MAP4K3 MAP4K4 MAPK1IP1L MAPK6 MAPK8 MAPRE2 MARCHF1 MARCHF3 MARCHF6 MARCHF8 MARCO MARK3 MAT2A MATK MB21D2 MBD2 MBNL2 MBOAT1 MBOAT7 MCF2L MCF2L2 MCL1 MCMBP MCOLN1 MCOLN2 MCTP1 MCU MCUB MDFIC ME1 MED12L MEF2A MEF2C MEF2D MEGF9 MERTK MEST METRNL MFGE8 MFHAS1 MFSD1 MFSD2A MGAM MGAT1 MGAT4A MGAT4B MGLL MGST2 MICU1 MID1 MILR1 MIMS1 MINK1 MITF MKNK1 MKNK2 MLLT10 MLXIPL MMADHC MMRN1 MOB1B MOCOS MOCS2 MORF4L1 MOSPD2 MPHOSPH6 MPHOSPH9 MPP1 MPZL1 MR1 MRAS MRC1 MRC2 MROH1 MRPL41 MRPS6 MS4A14 MS4A4A MS4A4E MSI2 MSR1 MSRA MST1 MT-ND1 MT2A MTCL1 MTHFD1L MTHFD2 MTMR4 MTSS1 MTURN MTUS1 MVB12B MX1 MX2 MXD1 MXI1 MYBPH MYCBP2 MYO10 MYO1D MYO1E MYO1F MYO5A MYO5B MYO9A MYO9B MYOCOS MYOF MYRIP MYT1L N4BP1 NAB2 NAIP NALF1 NAMPT NAP1L1 NAV1 NAV3 NAXD NBL1 NBPF1 NBPF10 NBPF14 NBPF19 NCEH1 NCF1 NCF2 NCK2 NCKAP1L NCKAP5 NCMAP NCOA2 NCOA5 NCOA7 NDRG2 NDUFAF2 NECAP1 NEDD9 NEFH NEFL NEFM NEK10 NEO1 NEXMIF NFAM1 NFAT5 NFATC1 NFATC2 NFE2L2 NFE2L3 NFIA NFIL3 NFKB1 NFKBID NGLY1 NHS NHSL1 NIBAN1 NIBAN2 NINL NKAIN2 NLRC5 NLRP1 NOD2 NOTCH2 NPFFR1 NPIPA1 NPIPB12 NPL NQO2 NR1D2 NR1H3 NR2C2 NR3C1 NR4A1 NR4A2 NR4A3 NRP2 NSD1 NSMAF NSUN7 NT5DC1 NUB1 NUCLEOLIN NUDT14 NUDT3 NUFIP2 NUPR1 NXN OAS1 OAS3 OBSCN OGFRL1 OLFM1 OLFM2 OLR1 OOEP OPRM1 OR3A2 ORAI2 ORMDL1 OSBPL3 OSBPL6 OSBPL8 OSER1 OSGIN2 OSM OTOA OTUD1 OTULINL OXCT1 OXR1 OXSR1 P2RY12 P2RY13 P2RY6 P2RY8 P3H2 P4HA1 P4HA2 PADI2 PAG1 PAK1 PAK5 PALD1 PAM PANK2 PANX1 PAPOLG PAPSS1 PAPSS2 PARD3 PARP11 PARP12 PARP14 PARP4 PARVB PARVG PATL1 PBX3 PCBP3 PCDH11Y PCGF5 PCMTD2 PCNX2 PCNX4 PCSK5 PDCD4 PDE3A PDE3B PDE4A PDE4B PDE4DIP PDE7B PDE8A PDGFB PDGFC PDK3 PDK4 PDLIM5 PDLIM7 PDP2 PDS5B PDXK PEAK1 PECAM1 PEPD PER1 PEX14 PFKL PGBD5 PGCKA1 PGM3 PGM5 PHB2 PHF1 PHF13 PHF2 PI4K2A PICALM PICK1 PID1 PIEZO1 PIK3AP1 PIK3CD PIK3IP1 PIK3R1 PIK3R5 PIKFYVE PILRA PIP4K2A PIP5K1A PIP5K1B PIP5K1C PIR PKD2 PKDCC PKN2 PLA2G4A PLA2G7 PLAC8 PLAGL1 PLAT PLAU PLAUR PLB1 PLBD1 PLBD2 PLCB2 PLCG2 PLCL2 PLCXD3 PLD3 PLD4 PLEKHA2 PLEKHA5 PLEKHA7 PLEKHG5 PLEKHM2 PLEKHO1 PLIN2 PLPP4 PLSCR1 PLTP PLXDC2 PLXNA1 PLXNA3 PLXNC1 PLXND1 PMFBP1 PML PMP22 PNPLA7 PNRC1 POU2F2 PPA1 PPA2 PPARG PPFIBP2 PPM1H PPM1L PPP1CB PPP1R14C PPP1R15A PPP2R3A PPP2R5C PPP6R2 PRAM1 PRDM1 PRDM11 PRDM2 PREX1 PRKACB PRKAG2 PRKAR1A PRKCA PRKCD PRKCE PRKD3 PRKX PRLR PROC PROCR PRPF38B PRR5L PRRG4 PSAP PSD3 PSME4 PTBP3 PTCHD4 PTEN PTGER4 PTGES3 PTGR1 PTGS2 PTK2 PTK2B PTP4A2 PTPN1 PTPN12 PTPN14 PTPN18 PTPN21 PTPN22 PTPRB PTPRC PTPRD PTPRE PTPRG PTPRJ PTPRM PUM3 PURB PUS10 PXK QKI QTGAL QTMAN RAB11A RAB13 RAB1A RAB20 RAB27A RAB31 RAB39B RAB42 RAB7B RAB8B RAB9A RABEP2 RABEPK RABGAP1 RAD51B RAF1 RALGAPA2 RAMP1 RANBP17 RANBP2 RANBP9 RAP1GAP2 RAP2A RAP2B RAPGEF1 RASA2 RASAL3 RASGEF1B RASGEF1C RASGRP3 RASSF3 RASSF5 RASSF8 RB1 RBFOX1 RBFOX2 RBKS RBM47 RBMS1 RBMS3 RBMX RBPJ RCAN1 RCOR1 RCOR3 RCSD1 RDH10 RDX RECK REL RENBP REPS2 REV1 REV3L RFT1 RGCC RGL1 RGL3 RGPD8 RGS1 RGS10 RGS16 RGS18 RGS19 RGS2 RHBDF2 RHEB RHOB RHOBTB3 RHOH RHOQ RHOT1 RIGI RILP RILPL2 RIMKLB RIPK2 RIT1 RLF RMI1 RNASE1 RND3 RNF114 RNF122 RNF13 RNF130 RNF135 RNF144B RNF149 RNF150 RNF168 RNF208 RNF213 RNF217 RNMT RNPC3 RNPS1 RO60 ROR2 RP2 RPH3AL RPL10 RPL10A RPL11 RPL13A RPL15 RPL18 RPL19 RPL22L1 RPL23 RPL23A RPL27 RPL29 RPL30 RPL32 RPL34 RPL36A-HNRNPH2 RPL37A RPL41 RPL6 RPL7 RPL8 RPLP1 RPS11 RPS14 RPS15 RPS15A RPS19 RPS23 RPS24 RPS25 RPS27A RPS3 RPS4X RPS6 RPS6KA1 RPS6KA3 RPS6KC1 RPS7 RPS8 RRAGD RREB1 RSAD2 RSPH3 RTTN RUBCN RUBCNL RUFY3 RUMY1 RUNX1 RUNX2 RUNX3 RXRA RYK RYR1 S100A10 S100Z SALL1 SAMD13 SAMD4A SAMD9L SAMSN1 SANBR SAP30 SARAF SASH1 SAT1 SBF2 SCARB2 SCFD2 SCIN SCML1 SCN1B SCN2A SCN9A SCNM1 SCRG1 SCRN1 SDC2 SDC3 SDCBP SDCCAG8 SEC14L1 SEL1L3 SELENOK SELENOP SELL SELPLG SEMA4D SEMA5A SEMA6A SEPTIN10 SEPTIN11 SEPTIN3 SEPTIN7 SERAC1 SERINC5 SERPINB9 SERPINE1 SERTAD2 SESN1 SESN3 SESTD1 SETBP1 SETX SEZ6L SFRP1 SGCG SGK1 SGK3 SGMS1 SGPL1 SH2B3 SH2D3C SH2D4A SH3BGRL SH3BP5 SH3KBP1 SH3PXD2A SH3PXD2B SH3RF3 SHFL SHLD1 SHMT1 SHOC1 SHTN1 SIAH2 SIGLEC1 SIK2 SINHCAF SIPA1L1 SIPA1L2 SIRT5 SKAP2 SKI SLA SLAMF8 SLC11A1 SLC12A9 SLC15A2 SLC15A3 SLC15A4 SLC16A10 SLC16A3 SLC17A5 SLC18A1 SLC18B1 SLC19A2 SLC1A3 SLC22A15 SLC22A4 SLC25A13 SLC25A24 SLC25A37 SLC25A40 SLC2A10 SLC2A13 SLC2A3 SLC2A5 SLC2A9 SLC31A2 SLC35F5 SLC36A1 SLC37A2 SLC38A2 SLC38A6 SLC39A10 SLC41A2 SLC43A2 SLC47A1 SLC4A7 SLC5A9 SLC66A2 SLC6A11 SLC7A5 SLC7A6 SLC7A8 SLC8A1 SLC9A7 SLC9A9 SLCO3A1 SLFN5 SMAGP SMAP1 SMARCA1 SMARCA5 SMC4 SMCHD1 SMCR8 SMIM3 SMIM35 SMPDL3A SMS SMURF1 SNAP25 SNAPC1 SNAPC3 SND1 SNTB1 SNTB2 SNX10 SNX16 SNX24 SNX30 SNX5 SNX6 SNX8 SNX9 SOAT1 SOCS3 SORBS3 SORL1 SP100 SP140 SP3 SPAG9 SPARCL1 SPART SPATA6 SPATA7 SPATA9 SPATS2 SPATS2L SPCS1 SPDYE3 SPECC1 SPG21 SPIDR SPIRE1 SPMIP2 SPNS2 SPNS3 SPOP SPP1 SPPL3 SPRED1 SPRED2 SPTLC2 SPTLC3 SQOR SQSTM1 SRGAP2 SRGAP2B SRGAP2C SRGN SSBP3 SSH2 SSPN ST14 ST18 ST3GAL1 ST3GAL5 ST6GAL1 ST6GALNAC2 ST6GALNAC3 ST7 STAB1 STAMBPL1 STARD13 STARD8 STAT1 STAT5A STEAP1B STK10 STK17A STK17B STK32B STK38 STK39 STK40 STMN3 STN1 STOM STRN STX11 STX18 STX2 STX3 STX4 STX6 STX7 SUCLG2 SUCO SULF2 SULT1C2 SUMF1 SUSD1 SUSD3 SWAP70 SYAP1 SYK SYNDIG1 SYNE3 SYNPR SYT1 SYTL3 SYVN1 TAB2 TAB3 TACC3 TAF5 TAL1 TALDO1 TAMALIN TANC1 TANC2 TANGO2 TAX1BP1 TBC1D1 TBC1D16 TBC1D17 TBC1D2 TBC1D20 TBC1D4 TBXAS1 TCAIM TCEAL9 TCERG1L TCF4 TDP2 TDRD10 TDRD9 TEAD1 TEC TENM4 TENT2 TENT4B TENT5A TES TEX2 TFEB TFEC TFRC TGFB1 TGFB2 TGFBI TGFBR2 TGIF1 THBD THEMIS2 THRB THUMPD2 TIAM1 TIGD4 TIMP2 TIPARP TIPE3 TJP1 TLE3 TLE4 TLN2 TLR1 TLR10 TLR2 TMBIM1 TMCC1 TMCC3 TMEM106C TMEM117 TMEM127 TMEM131L TMEM135 TMEM140 TMEM144 TMEM156 TMEM163 TMEM176B TMEM184B TMEM273 TMEM39A TMEM51 TMEM98 TMIGD3 TMOD2 TMSB10 TMSB4X TMT1A TNFAIP2 TNFAIP3 TNFAIP8 TNFRSF10D TNFRSF11B TNFRSF13C TNFRSF14 TNFRSF1B TNFRSF25 TNFRSF8 TNFSF10 TNPO1 TNRC18 TNS1 TOM1 TOP3A TOP6BL TOR1AIP2 TOR1B TP63 TPCN1 TPD52 TPD52L2 TPP1 TPRG1 TPST1 TPTE TRAF3 TRAF3IP2 TRAF3IP3 TRAF6 TRANK1 TRHDE TRIM14 TRIM2 TRIM22 TRIM32 TRIM47 TRIO TRIOBP TRNAU1AP TRPC3 TRPM7 TRPS1 TRPV4 TRRAP TSC22D1 TSC22D3 TSHZ1 TSHZ3 TSNARE1 TSPAN4 TTC13 TTC21A TTC3 TTC39B TTC7A TTC7B TTLL4 TTYH3 TUBA1B TUBB6 TUBGCP2 TUFT1 TULP3 TUT7 TWSG1 TXK TXN TXNDC11 TYMP UACA UAP1L1 UBA6 UBAC2 UBAP2L UBASH3B UBC UBE2B UBE2D2 UBE2D3 UBE2E2 UBXN2B UBXN4 UCHL1 UCK2 UGCG UGP2 UNC13B UNC45A UPF2 UPP1 UQCRB URB1 USP18 USP3 USP36 USP48 USP51 USP54 USP6NL USP9X USPL1 UTP11 UTRN VAC14 VAPA VASH1 VAT1 VAV1 VAV3 VCAN VDR VEGFA VEGFB VIM VKORC1L1 VMO1 VMP1 VOPP1 VPS26A VPS26C VPS28 VPS8 VSIR VWA8 VWF WASF2 WBP1L WDFY2 WDFY4 WDPCP WDR26 WDR36 WDR48 WDR91 WHRN WIPF3 WIPI1 WIPI2 WNT5A WWC3 WWP1 XAF1 XKR8 XPR1 XXYLT1 XYLT1 YEATS2 YTHDC1 YWHAH YWHAZ ZBED5 ZBED8 ZBTB1 ZBTB16 ZBTB25 ZBTB7C ZC2HC1A ZC3H12C ZC3H14 ZCCHC14 ZCCHC2 ZDHHC7 ZEB1 ZEB2 ZFAND3 ZFAND5 ZFHX3 ZFP36 ZFP36L1 ZFP36L2 ZFYVE16 ZFYVE28 ZFYVE9 ZHX2 ZMAT3 ZMIZ1 ZMYND11 ZNF106 ZNF212 ZNF214 ZNF219 ZNF3 ZNF331 ZNF347 ZNF358 ZNF385B ZNF438 ZNF446 ZNF490 ZNF507 ZNF562 ZNF608 ZNF609 ZNF616 ZNF618 ZNF638 ZNF652 ZNF697 ZNF706 ZNF804A ZNF84 ZNF852 ZNF862 ZNF891 ZNG1E ZNRF2 ZRANB1 ZRSR2 ZSWIM7

Column: 41467_2023_37437_MOESM11_ESM.xlsx-Microglia_0_2-Unnamed_0
Caption: compared to all other cell states in the same cell type (Supplementary Datasets 7, **8**)  Supplementary Dataset 8
Genes (161): ABCA1 ABCB4 ABHD4 ACER3 ADAMTS15 ADGRB3 ANKRD44 APMAP APOC1 APOE ARHGAP26 ARID4A ATF7IP ATOSA ATXN1 BANK1 BUB3 C12orf42 CACNB4 CADPS2 CALR CASS4 CCSAP CGNL1 CLCN5 CLEC4A CLTC COMT CPA6 CPAP CSGALNACT1 CTTNBP2 CXADR CXCL12 CYP27A1 DCAF17 DCP2 DDX59 DEK DIP2A DNAJA4 DPYD DUSP16 ELMO1 ESRRG ETV5 FBXL16 FBXL4 FCGBP FER FGD4 FKBP5 FNBP1L FNDC3B FOXP2 FRMD4A FRMD4B FTL GAB1 GARNL3 GLIS3 GNLY GRID2 GSDMB GSE1 GTF2A1 H2AC6 HNMT HNRNPL HS3ST4 HSP90AB1 HSP90B1 HSPA5 IL6ST IQSEC2 ITGB5 JAM3 KBTBD12 KBTBD8 KIF16B LMBRD1 LRBA LRRC4C MAN2A1 MAP3K9 MRC1 MRTFA MSR1 MVB12B MXD4 MYADM NAV3 NCOA2 NEO1 NHSL1 NPY1R NSL1 PDE3B PELI2 PGM5 PKN2 PLCXD3 PLEKHG1 PLXNC1 PPP2R5C PRDM11 PSIP1 PSMA1 PTPN7 PTPRG PTPRM RASGEF1C RBMS3 REPS2 RFX2 RHBDF2 RPL10 RPL14 RPL19 RPL23A RPL35 RPLP1 RPS23 SEMA5A SESN1 SGPL1 SH2D4A SIL1 SLC11A1 SLC15A2 SLC22A23 SLC35B2 SLC35E3 SLC40A1 SMAP2 SORL1 SOX5 SPATS2L SPON1 SPP1 SRGAP1 SSBP2 ST6GALNAC3 STAB1 STRADB TADA1 TCP11L2 TMCC3 TMEM71 TMSB4X TNFRSF11B TPRG1 TUBB4B UBN2 WIPF3 ZBTB20 ZBTB34 ZC2HC1A ZNF454 ZNF711 ZNF804A
